Paper: PMC11808009
Source: Rummagene, which extracts columns of genes from supplementary tables. Genes are given as human symbols even where the study used another organism, and not in the table's order.

Column: fimmu-15-1502458.nxml-Table_4-Unnamed_1
Genes (27): GAA, CYP2C19, CST4, VEPH1, ADH4, EPB41L1, HTN3, PAFAH1B3, TMOD1, CST5, GCG, AGO2, PCBP2, HMBS, CHAC1, BLVRB, SORD, FTCD, PENK, PGD, APOA5, TBCEL, MGP, ADH1C, INS, USP14, TIMP3

Column: fimmu-15-1502458.nxml-Table_7-Gene_Symbol
Genes (27): LGMN, METTL26, SPTLC1, CD86, ALPI, MASP1, NTS, GZMB, AMIGO1, SELE, FTHL17, CCL7, OTUD7B, TMEM132A, IL17RE, FAM177A1, S100A4, LIFR, CFD, TPMT, NIF3L1, LEAP2, LACC1, SELENOF, MUC1, RNASE1, GLCE

Column: Table1.docx-4-Symbol
Genes (98): MASP1, ACSF2, HTATIP2, BTN3A3, RNASET2, CCL7, TMIGD2, VWA1, CNPY4, AMIGO1, PEX14, OTUD7B, RDH12, TPMT, URM1, CCL28, NRG1, MAGI2, NAGLU, IL20, CA6, NTS, CCK, NTRK3, ALPI, LACC1, MICALL2, SRM, PPY, SHKBP1, FTHL17, S100A4, SYT7, CTNNB1, TNR, MAGEA3, LIFR, LOXL3, RPS3A, CLYBL, ICAM5, HMGCS2, CFD, RNF215, ANTXR1, TMEM132A, STAT1, CRIPTO, RTN4R, KLF4, CNTN5, LEAP2, BPIFB1, SELENOF, METTL26, SRSF6, MUC1, GZMB, LGMN, MANSC4, CLTA, GLDN, POLR2F, TSPEAR, KRT19, KHDC1L, SELE, MYG1, PRKG1, RNF150, RNASE1, CA4, GLCE, DLD, NIF3L1, CBLC, CD86, AP1B1, PLA2G1B, GAA, RSPO2, FAM177A1, ADAM8, CAST, SPTLC1, LMAN2, ZNF483, CHMP6, CPA1, MATN4, APOA1, UNC119B, EFNA4, NECTIN1, GIMAP4, MNAT1, DAG1, IL17RE
